Paper: PMC11886976
Gene lists read by software from the paper's tables and supplementary files (Rummagene). Names were converted to human gene symbols, whatever the organism studied; row order is not kept.

Column: sj-docx-1-ict-10.1177_15347354241307007.docx-3-Gene
Genes (21): BRAF, CBX7, CDCA4, CKB, DUSP6, FOXD1, GLI1, HIVEP1, HSPB1, IGFBP1, IL1R1, ING2, MCM7, ORAI1, PLD2, RBM38, SIN3B, SIX1, SNAI1, TBX2, ZFP36
